Paper: PMC7432272
Gene lists read by software from the paper's tables and supplementary files (Rummagene). Names were converted to human gene symbols, whatever the organism studied; row order is not kept.

Column: Table_1.docx-0-Gene_symbol
Caption: obtained gene expression profiles and clinical information of 138 AML patients from TCGA database (**Supplementary Material 1**)  Click here for additional data file
Genes (20): LPCAT1 TLR6 SLC11A1 RAB3D P2RX7 CD83 IGF1R IL10RA PTAFR BIN2 TLR8 TNFAIP3 IL4R KLF3 SOD2 CD300LB GAS7 ANO6 NFAM1 ICAM1
